Paper: PMC7575143
Source: Rummagene, which extracts columns of genes from supplementary tables. Genes are given as human symbols even where the study used another organism, and not in the table's order.

Column: main.nxml--Measure
Genes (6): IL10, IL13, IL2, IL4, IL6, IL7
